Source: Rummagene, which extracts columns of genes from supplementary tables. Genes are given as human symbols even where the study used another organism, and not in the table's order.

Genes (25): ATM BRCA1 BRCA2 CADM1 CD44 CDH13 CDKN2A CHFR ESR1 GATA5 GSTP1 KLLN MGMT MSH6 PAX5 PAX6 PYCARD RARB RB1 STK11 THBS1 TP53 TP73 VHL WT1
Column: iovs-66-3-51_s001.xlsx-EPIC_25_genes-C1_to_C2_gene

Paper: PMC11951064
